Paper: PMC10192035
Source: Rummagene, which extracts columns of genes from supplementary tables. Genes are given as human symbols even where the study used another organism, and not in the table's order.

Column: v1.xml-Table_1-Gene
Genes (6): CDH1 GAPDH NEUROD1 NKX6-1 PCSK1 PDX1
